Paper: PMC11021708
Gene lists read by software from the paper's tables and supplementary files (Rummagene). Names were converted to human gene symbols, whatever the organism studied; row order is not kept.

Column: fgene-15-1345410.nxml-TABLE_2-Gene
Genes (6): ARX CYP26B1 FAM163B GNPNAT1 KEAP1 STAM2

Column: fgene-15-1345410.nxml-TABLE_3-Gene
Genes (9): ARL6IP4 MAFA NID2 PHOX2A SLC12A8 SOX17 TFAP2A TLX1 ZIC2

Column: Table1.XLSX-Table_1-Unnamed_17
Genes (279): ABCB10 ACTB ADAMTS2 ADCYAP1 ADRA2A AKAP12 AKTIP AMDHD2 ANGPTL2 ANKRD27 APBB1IP ARHGDIA ARHGEF4 ARL15 ARMH4 ARX ASIC2 ATP2B1 ATP2C2 B4GALNT2 BAHCC1 BBOF1 BCL2L11 BCL6 BLTP3A C14orf39 C19orf25 C1QTNF12 CACNA1A CASZ1 CBLC CCDC61 CCNP CCSER2 CD24 CDKN1C CDKN2C CDX2 CEBPB CGAS CHFR CHRM2 CITED4 COL13A1 CRACR2B CSTF2 CTNND2 CXCL16 CXCR4 CXXC1 CYP26B1 DLL3 DMRT3 DNAJC10 DNMT3A DOCK1 DSP DYDC1 EEF1A2 EEF2K EFHB EMILIN3 EMX1 ENOSF1 EPHB3 EPPK1 ERLIN2 ETV6 EVX2 FAM110A FAM156B FAM163B FBRSL1 FBXL5 FEZF1 FGFRL1 FOXC1 FOXL1 FOXQ1 FUCA1 GAD2 GALR2 GATA4 GBGT1 GCOM1 GJB6 GLYR1 GNAS GNPNAT1 GPC1 GPR6 GPRC5B GPRC5C GRB7 HCN2 HIC1 HKDC1 HMGB2 HRAS HS6ST2 IER3 IFI27L2 IKZF1 IMPACT INSC INSM1 IRAK3 IRX5 ISM2 ITGB2 ITPKA KCNF1 KCNG3 KCNIP2 KCNK5 KDM6B KEAP1 KHNYN KREMEN2 LHX5 LIMK2 LMBR1 LMNB2 LPAR3 LRRC4B LTB4R LTK LUC7L2 LYRM1 LZTFL1 MAP3K10 MAPK11 MAPKAPK2 MCMBP MED18 MEGF10 MEIS3 MIS18BP1 MMP15 MOAP1 MOB2 MRM3 MRTO4 MSX1 MX1 MYO18A NEBL NEK6 NEU4 NEXN NHSL2 NIBAN3 NNMT NOTO NOVA2 NRK NRN1 NRP2 NSDHL NTMT1 NTNG2 NUCLEOLIN NUTF2 NWD2 NYAP1 OCA2 OLIG3 ORAI1 OSBP2 OXR1 P4HA2 PALS1 PAPPA PARM1 PARP8 PAX2 PAX6 PBX4 PCDHGA12 PCDHGA8 PDE3A PDE3B PDLIM1 PER2 PGRMC2 PLAGL2 PLD6 PLXNB1 PRDM16 PRKCH PRRC2B PSD2 PSMF1 PTGER1 PTGR1 PTPN9 PXDN QSER1 RAD51C RADIL RASGEF1B RASIP1 RBM17 RDX RFC3 RGS10 RHBG RNF32 RNPEPL1 ROR2 RPN1 RPS19 RPS21 RSPO1 RTCB RUVBL2 SACK1A SACK1D SAMD11 SCYL3 SH3BP5 SKIDA1 SLC22A23 SLC25A42 SLC26A8 SLC41A1 SLC6A9 SLC7A2 SMUG1 SND1 SNX22 SOCS2 SOD1 SORBS1 SPATA18 SPTBN2 SRD5A3 ST14 ST3GAL5 ST8SIA5 STAM2 STARD8 SUPT6H SYK SYNCRIP SYNDIG1 SYTL1 SZRD1 TASOR TBC1D14 TBC1D2B TBL3 TBX1 TBX3 TBXT TDRD9 TEX101 TFAM TIAM1 TMEM92 TMTC1 TMTC4 TPD52L1 TRIM67 TSPYL2 TSPYL5 TTC22 TTC6 TXNL1 TXNRD1 UBE2F UGP2 UHRF1 VWA5B2 ZBTB16 ZBTB46 ZNF354C ZNF639 ZNF774

Column: Table1.XLSX-Table_2-Unnamed_17
Genes (237): ADAM2 ADRA2A AGAP1 AK8 ALDH1A2 ALX4 AMER2 APBB2 APC2 ARHGEF15 ARHGEF26 ARL6IP4 BAMBI BCL2L11 BCL3 BRF1 BTBD17 C5orf63 CACNG6 CACNG8 CASZ1 CBR4 CCDC40 CCDC85C CDC42EP1 CEP55 CIC CLEC14A CNPY1 CNTN2 COX7A2L CPLX1 CRTC1 CYB5R3 DBP DES DHX9 DIRAS1 DLL1 DLX1 DLX2 DMBX1 DOC2A DPF1 DSC3 ECEL1 EDAR EFHB EGLN1 ELOVL3 EN1 ENTREP3 EOLA1 ERN1 ESPN ETS1 FAAP20 FAM168B FAM228A FBLN1 FBXO27 FGF3 FIBCD1 FLVCR2 FOXC1 FOXD1 FOXD4L4 FOXI3 FOXP1 FRAS1 FSTL3 GAD1 GATA4 GGA1 GLB1L2 GMDS GOLIM4 GPR153 GPR157 GPX3 GRB14 GREB1L GSDMD GUCY1B1 HES3 HIC1 HOXA4 HOXA5 HOXC11 HOXC12 HOXD3 HS3ST3A1 HSPB6 HTATIP2 IFFO1 IFNLR1 IPMK IRAK3 IRF4 IRX1 IRX5 JMJD8 KANK3 KCNJ2 KCNQ1 KIF19 KIF1A KLF15 KLHL22 KLHL35 KLHL5 KRT19 LDLR LEMD1 LMNTD2 LRP5 LRRC38 LRTM2 LTBP3 MAEA MAFA MAN2B2 MAP4K4 MAPK14 MARCKSL1 MED26 MEIOB MICALL2 MID2 MINPP1 MIXL1 MPP7 MPPED1 MSX2 MUC5B MYO1C NCAPG2 NCOA6 NEU4 NFIA NID2 NKX3-2 NOL3 NPEPL1 NPTX2 NR5A1 OTX2 PAPLN PAX3 PCDHB13 PCDHGA12 PDGFA PDP1 PHOX2A PLD1 PLEKHB1 PREX1 PRKAG2 PRKD2 PROKR2 PSD4 PTPN11 PTPRS QDPR RAB40B RADIL RASIP1 RBFOX3 RBMS1 RBMXL2 RELN RGL3 RGS20 RNF40 RNPEPL1 ROR2 RSPH14 SCN4A SEC31B SFRP2 SFT2D3 SGMS1 SIM1 SIRT4 SIX2 SKOR2 SLC12A8 SLC16A12 SLC29A4 SLC38A1 SLC4A4 SLC67A1 SMC4 SNED1 SORT1 SOX1 SOX14 SOX17 SOX18 SOX2 SP8 STAC2 STX1A SYNGR2 SYT9 TBX1 TBX21 TCEA2 TCERG1L TEF TENM3 TEX101 TFAP2A TGFB1I1 TIAM1 TLNRD1 TLX1 TMEM120A TMEM63C TNFAIP3 TNK1 TOB2 TRAPPC10 TSC22D4 TUBB6 UCK1 USP13 VRK2 VSX2 WDR48 WDR86 WNT11 WWTR1 ZFPM1 ZIC1 ZIC2 ZSWIM6

Column: Table1.XLSX-Table_8-Overlap_Clark_et_al_2020_5mC; Table1.XLSX-Table_8-Unnamed_18
Genes (14): ASIC2 EMILIN3 KCNIP2 KEAP1 MEGF10 NEBL NEK6 PRKCH PXDN RUVBL2 SCYL3 SORBS1 SUPT6H TEX101

Column: Table1.XLSX-Table_9-Overlap_Clark_et_al_2020_5hmC; Table1.XLSX-Table_9-Unnamed_18
Genes (12): AGAP1 APBB2 CCDC40 DPF1 FOXP1 FRAS1 KCNQ1 RADIL SLC12A8 TENM3 TIAM1 WDR86

Column: Table1.XLSX-Table_15-Unnamed_11
Genes (27): ABR C2orf72 CYP27C1 DNAJC6 DVL2 GNL3L INIP INKA1 KIF2A LARS1 LRRC1 LTBP4 MANBA MIGA2 NABP2 NOL4 NTPCR RAP1GAP RIMS1 RUBCN TASOR TDP1 TMEM47 UAP1 WNT7B YIF1B ZNF594
